Paper: PMC4181726
Source: Rummagene, which extracts columns of genes from supplementary tables. Genes are given as human symbols even where the study used another organism, and not in the table's order.

Column: 12964_2014_61_MOESM3_ESM.xlsx-Sheet1-TargetID
Genes (713): TSC22D1 P3H4 DNMT1 IFITM3 IGFBP3 CDK11A ANKRD13D HNRNPM TRNP1 PLPP3 CD276 CDCA5 RPL41 HFE SNRNP27 MIPEP SEC61G FAR2 KIF1C CAST GNG12 AR INPP4B STMN3 KPNA4 TYMS HES1 RPL36AL DBNDD2 ABHD17B SRM FAM110A NUCB2 GLS TNFRSF25 EML3 MSANTD4 OSTC GPR3 CST3 RNF182 RBM28 AQR AGO2 TFDP1 RBM4B ATXN1 CASK PCDHB2 TFF2 PTS JAG1 RP2 PHPT1 APP EPRS1 ACADVL PRDM4 HNRNPK PEX5 PTRH2 PLS1 NACA LBR ZNF250 POLR3G ALDH7A1 DDX23 MPRIP MVP TACSTD2 TMEM179B PRDM8 TAF1D XRCC6 KIF20B SIRPA MPC1 CHMP4C PPP4R3A ALDH5A1 ELAPOR1 SLAIN1 TP53BP2 NRGN WFDC3 NECTIN2 CLDN11 B4GALT2 ADGRL1 SLC25A19 ZZZ3 PARD6A PTCD2 TUBB3 PLK4 GABBR2 DDX39A PAIP2 HSPH1 WDFY2 SAMD9 SPINK13 ARMCX6 AOX1 AIFM1 RPL23A SMOX RBX1 ME1 SRGN STARD10 ATP1B1 GRINA KRCC1 NAMPT CCNI ARL6IP5 CREBBP HACD1 DUSP4 KCTD15 CCT3 MAT2A AGAP4 STK26 ZFP36L2 UTP11 ANKRD1 FKBP3 COASY CDC20 AKIRIN1 SAFB COQ8A DCBLD2 BBIP1 ADGRG1 CDCA4 CSNK1A1 SLC35E1 TTK ANAPC5 SULT1A1 IMPDH1 BEX3 EDF1 CBX2 CHMP5 SPAG9 TMEM43 E2F5 CNIH1 DHRS7B KCNK1 SERPINB7 HK2 LAMP2 TM7SF2 FAM43A SCRIB MRPL54 PAK6 TOP1MT MAPK6 EIF4G2 TMEM154 FST TWIST1 CDCA7 PBRM1 PLPP5 RPS6KA3 ABHD17C ANAPC10 NHS ITGB5 VGF NET1 HMBS MED22 PLCD4 GRIP2 DKK1 WDR46 POC1A GRPR ALG3 TRIT1 FHIP2B SOX21 CAV1 ARID3B ATG9A PTBP1 RPL8 BCAP29 NSFL1C H4C15 CEP72 RRM2 S100P GOLT1A RPL29 IFI6 DUSP5 ADCY6 LYRM2 MORN2 PI3 RDH13 SHC4 ANKRD50 SULF2 KIF2A TMEM134 ATP5MG PHF20L1 MAX S100A14 KDELR3 ARMCX3 TMEM214 CYC1 SUPV3L1 NUTF2 BOP1 SLC50A1 ZW10 YIPF5 ADSL IER3 PUF60 NTSR1 PGM5 ADM MRPL37 PRMT5 SIM2 WASHC3 TOP2B ZNF329 OCRL RPL13 ZNF248 VARS2 RABGGTB POLE2 RRAS2 EIF4E2 CD58 LITAF RNASE4 DUSP14 SOX4 SIVA1 MT1E B2M SNAPC5 PPIC UPF2 RPAIN ODC1 MOCS2 SYBU ENTR1 PLEKHF1 DPYSL3 CSAD ADGRF1 NAV2 RIT1 EFNA1 YWHAG UBE2D3 APOBEC3B APOBEC3F CCDC137 MCM4 HSPD1 RDH11 SNRNP70 MRPL27 SH2B3 DHX37 RAI1 TCEAL3 UNC50 ADORA2B FKBP14 C2CD2 LGALS3 IFNE GMPPB DYNLT1 NEDD1 MTHFD1 PHKA1 USP39 CTSB DDX19A GLDC TGM2 RTL8C AGPAT4 TERF1 SPAG4 GRAMD2B NUCLEOLIN CLIC3 MMP13 EPHX1 H4C14 SELENOM TSPAN8 TTC19 KNTC1 TKT WDR33 EDEM2 SSRP1 LYPD1 CPA4 ACKR3 KIF20A ARHGAP28 STX8 PFDN5 HMGN5 VARS1 PITPNC1 STX6 ITGB1 TRIP13 ZNF22 TBL1X KLF4 NIBAN2 ZNF185 AHNAK2 VAMP8 MBNL2 GNA13 EDC4 CHAF1B IMPA2 IPO5 FTSJ1 SNX27 IFNAR2 PNPLA8 HAS2 LRRC58 MLPH ZNF689 PSAT1 GABARAPL1 DNAJB2 THAP12 ALG14 THOC5 PHLDB2 ST3GAL1 PRICKLE1 SLC67A1 CDH2 FZD4 H2AC19 ATP6V0E1 DHX30 CTPS1 ZHX2 LAS1L DLGAP5 ANAPC1 PHACTR3 PHRF1 ILF3 AURKA KRT81 ANTXR2 EMC6 EOMES RPL10A ELF1 GJB3 MAP4K4 DPH3 WDR4 GBX2 GNG10 PAK4 GNAZ ENO2 SLC27A3 TIMP2 MOB4 BIRC5 IL11RA PRKCD LMNB2 C1S RPS29 KLF2 ANO1 GM2A KIAA1143 BAZ1B MYH15 SEMA3B ADCK2 NDUFB11 F2RL1 AGR2 RHBDF2 MYC ALDOC HMGN2 RPS7 RPUSD2 TRABD SPRY4 GBP2 CRBN TRIM37 SLC23A2 RAD54L PPCS CD59 PDLIM1 SERPINB5 DUS4L UBASH3B MAPK3 CALD1 CERK SELENOK COMMD1 AKAP12 RIDA NUDT16L1 CLEC11A MTA1 LSP1 MLLT6 SNRPC ZNF532 UBL5 ZYX FOXA2 B3GALNT1 PTPN4 DXO ACTN1 PTPRK RAP2A GSTA4 MGST3 ARSD PCGF6 KLF6 NOL3 LRATD2 RPL17 HMGA2 PABPC4 VAMP4 ARIH2 FRMD6 CYB5A GBA2 MIEF1 IGFBP4 COL6A3 CDKN2C IL33R FBXO2 APPBP2 RTN4 APEX2 HOXA2 GMDS MGST2 H1-2 NELFB ID3 MST1R STX3 TCEAL9 CHN1 MBP KRTAP20-2 GET1 TBXAS1 CENPT RBP7 PLOD2 PLEKHG4 DPF2 PLPPR2 TMEM45A RNF214 ITGA1 SYNJ2 DHRS9 TMEM158 MED31 SYNJ2BP HAX1 SLITRK5 SOX7 HLA-DMA PIM2 FZD8 HOXC13 ZMYM6 SHISA2 FBXO28 TUBB PRDX5 PIGF HAS3 RMI1 MLLT11 NUPR1 PSMD11 THOC3 CSTB CXCL8 CCDC50 F11R SLC35B2 FUNDC1 CTSH H4C8 DUT MMP23B CDH11 ABL1 GPATCH4 TRMT11 BAG6 ANXA2 RNF144A ALG13 PPP3CB ABHD8 HEY1 QTRT2 PLAAT4 PTGER2 RUVBL1 RASAL3 ENO1 THAP11 PRSS23 CBX5 DNASE1L1 UBE2L6 MED28 KATNB1 PPP1R18 RAB32 CCNF SIRT4 TAGLN3 MRPL42 MRPS33 TOP2A SND1 PLPPR5 CTDSP2 KLF10 ATP8B2 SEMA4B GPSM2 CFAP36 DYNLRB1 PRKD1 ANKDD1A TAPBP ARF3 SLC7A5 SP3 TOMM40 DAP HAUS4 TM2D1 CARMIL1 EWSR1 PLCH2 NT5DC3 DEPDC1B RPL36A ATOSB ITCH H2AC18 RABAC1 CMIP CTDSP1 CEMIP VIRMA HLA-DRB3 CFDP1 N4BP2 CDCP1 GANAB SLC20A1 MIX23 DYRK3 PRPS2 PAPSS2 ALDH1A3 STEAP3 PRRG4 ACYP2 ZNF226 MEGF6 SP110 TOMM20 MTMR14 LAMB2 ZNF598 GNA12 SAR1B POLR3F BUB3 RFESD GGA3 EFNB2 LAMB3 CUTA HMMR CCDC92 NOVA1 FOXO4 ADAM19 UTP4 MTMR10 WDR47 ORMDL3 CXCL6 OXTR FEZ2 ADD3 PPP2CB NR2F2 TOP1 FAM177A1 SOCS5 SUMO1 HIGD1A ANKS1A EZH2 MCM7 EPM2AIP1 NAB2 PLAU PSMA2 MAP1LC3A BAG3 GKN2 FJX1 SRP19 ALDH3B1 EBNA1BP2 EBAG9 PPM1G TTLL11 IL7R FLNA VAC14 GNAI1 DYNC2LI1 MYOF DDX18 NUBP1 BMI1 ZNF816 AAGAB SLC39A7 CTPS2 CYP27A1 MEIS1 DNAJC12 HSD17B14 RNASEK EIF3B DMKN TNFRSF21 BHLHE40 EIF4E BTBD2 RPL37A SERPINE1 PWP2 CABLES1 SNAPC4 PMS2 TNS3 TRIM9 HPCAL1 TMEM50B GPN2 SAMD4A HAUS7 SF3B6 COMMD10 TFB1M ACAP2 ESM1 KIAA0513 METTL13

Column: 12964_2014_61_MOESM6_ESM.xlsx-Sheet1-Gene
Genes (9): PAK6 INPP4B MT-CO2 HAS2 CXCL8 BIRC5 AR GAPDH COL6A3
